Paper: PMC11010019
Source: Rummagene, which extracts columns of genes from supplementary tables. Genes are given as human symbols even where the study used another organism, and not in the table's order.

Column: JAH3-13-e031029.nxml-Table_5-Biomarker
Genes (5): MYBPC3 FGF23 IGFBP7 GDF15 BMP10

Column: JAH3-13-e031029-s001.pdf-6-Unnamed_0
Genes (6): IGFBP7 MYBPC3 IL6 FGF23 BMP10 GDF15
